Paper: PMC9229593
Source: Rummagene, which extracts columns of genes from supplementary tables. Genes are given as human symbols even where the study used another organism, and not in the table's order.

Column: Table_1.xlsx-CyTOF-Human_CyTOF_biomarkers-HMRI_CyTOF_core
Caption: the samples were randomized for age, sex, and other demographics for unbiased analysis ( **Supplementary Table 1**)  Click here for additional data file
Genes (36): CD209 CCR7 CD80 CD163 CD69 NCAM1 IL3RA B3GAT1 CD19 CD14 CD86 SIGLEC1 CD38 CD36 CD68 ICAM1 ENTPD1 CD8A LAMP1 CD27 THBD CD24 CD200 CD164 CD33 MRC1 CD4 TBX21 LAG3 PECAM1 FCGR1A CD40LG IL7R CD58 PTPRC FUT4
